Paper: PMC3688712
Source: Rummagene, which extracts columns of genes from supplementary tables. Genes are given as human symbols even where the study used another organism, and not in the table's order.

Column: pone.0063949.s006.xlsx-687_SAGs-Current_Gene_Symbol
Caption: expression ratio ≥2.0 fold resulted in a list of SAGs containing 687 genes (see **Table S1**)  List of 687 skin-associated genes with expanded annotation. (XLSX)  Click here for additional data file
Genes (658): AACS, AADACL2, ABCA12, ABHD12B, ABHD5, ACER1, ACKR1, ACSBG1, ACSL1, ADGRF4, ADGRG6, ADH1B, ADIPOQ, ADM, ADORA2B, ADRB2, ADTRP, AGTR1, AHNAK, AHNAK2, AJUBA, ALDH3A1, ALDH3A2, ALDH3B2, ALOX12B, ALOX15B, ALOXE3, ANKRD22, ANKRD35, ANKRD50, ANO1, ANXA1, ANXA2, ANXA8, APCDD1, APOLD1, APPL2, AQP3, AREG, ARG1, ARL5A, ASPRV1, ATL2, ATP10D, ATP6V1C2, ATP7A, AVPR1A, AZGP1, BAG1, BAIAP2, BARD1, BBIP1, BCL11A, BCL11B, BCL6, BHLHE40, BICD2, BLCAP, BLMH, BNC1, BNIPL, BOC, BPIFC, BTAF1, BTC, C19orf33, C1orf116, C3orf52, C5orf46, C6orf132, CA12, CA13, CALML3, CALML5, CAPNS2, CARD18, CAST, CASZ1, CAV2, CBLC, CCL27, CCN5, CCND1, CD109, CD163, CD207, CD36, CD44, CD55, CDCP1, CDH1, CDHR1, CDKN1A, CDKN2B, CDSN, CEBPA, CEBPB, CENPU, CERS3, CFD, CHI3L1, CHMP4C, CHP2, CIDEA, CLCA2, CLDN1, CLDN23, CLDN8, CLEC2B, CLEC3B, CLIC3, CLTB, CNFN, CNIH4, CNOT12, CNTNAP3, COL12A1, COL17A1, COL1A1, COL1A2, COL3A1, COL6A3, COL7A1, CPEB2, CRABP2, CRCT1, CRIP1, CRNN, CRYBG2, CSNK1A1, CSNK1E, CST6, CSTA, CTHRC1, CTNNBIP1, CTNND1, CTSK, CTSV, CTTNBP2NL, CWH43, CXADR, CXCL12, CXCL14, CYBRD1, CYP26B1, CYP39A1, CYP3A5, CYP4F8, CYSRT1, DAAM1, DAPL1, DAZ1, DCD, DCT, DEFB1, DEGS1, DENND2C, DEPP1, DGAT2, DKK1, DKK2, DLG5, DLL1, DLX3, DMKN, DSC1, DSC3, DSG1, DSG3, DSP, DST, DUOX1, DUOXA1, DUSP1, DUSP14, DUSP7, ECM1, EEF2K, EFNA1, EFNA4, EFNA5, EGFR, EGLN3, EGR3, EHF, EIF1, ELL2, ELOVL3, ELOVL4, ELOVL7, EMP1, EMP2, EN1, ENDOU, EPB41L4B, EPHA2, EPHB6, EPHX3, EPPK1, EPS8L1, EPS8L2, EREG, ERRFI1, ESRP1, ESRP2, ETS2, ETV3, EVPL, EXPH5, F13A1, F2R, F2RL1, FABP4, FABP5, FABP7, FAM110C, FAM241A, FAM89A, FAR2, FCER1A, FERMT1, FGFBP1, FGFR3, FKBP5, FLG, FLG2, FLRT2, FOS, FOSB, FOSL1, FOSL2, FOXN1, FOXQ1, FRMD6, FST, FXYD3, FZD10, FZD6, GABRE, GABRP, GAL, GALNT1, GALNT15, GAN, GAREM1, GATA3, GATB, GCSAM, GGT6, GJA1, GJB3, GJB5, GJB6, GK5, GLTP, GNA15, GNAI1, GNAI3, GNB4, GNG12, GOLGA4, GPNMB, GPR15LG, GPR87, GRAMD1C, GRHL1, GRHL2, GRHL3, H3-3B, HAL, HAS3, HCAR3, HEBP2, HES1, HILPDA, HLA-DQB2, HMGCR, HOXA9, HPGD, HS3ST6, HSD3B1, HSPB1, ID4, IDE, IFFO2, IGFBP3, IL18, IL1R2, IL1RN, IL20RA, IL20RB, IL22RA1, IL33R, IL36G, IL37, IMPA2, INAVA, INHBB, IPPK, IRF6, IRX2, IRX3, ISM1, ITPR2, ITPR3, ITPRID2, ITPRIP, IVL, JAG1, JUNB, JUP, KCNK7, KCTD15, KDM3A, KDM5B, KICS2, KIT, KLC3, KLF10, KLF11, KLF3, KLF4, KLF5, KLF6, KLF8, KLK10, KLK11, KLK5, KLK7, KLK8, KPLCE, KRT1, KRT10, KRT13, KRT14, KRT15, KRT16, KRT17, KRT2, KRT23, KRT25, KRT27, KRT31, KRT33B, KRT34, KRT35, KRT4, KRT5, KRT6B, KRT71, KRT77, KRT78, KRT79, KRT80, KRT85, KRTAP1-1, KRTAP1-3, KRTAP1-5, KRTAP2-2, KRTAP2-4, KRTAP3-3, KRTAP4-1, KRTAP4-3, KRTAP4-7, KRTAP4-9, KRTAP9-2, KRTAP9-3, KRTAP9-4, KRTAP9-9, KRTDAP, LAD1, LAMA3, LAMB4, LCE1B, LCE2B, LDLR, LDLRAD3, LGALS3, LGALS7, LGALSL, LGR4, LMNA, LNPK, LONRF1, LOX, LRATD1, LRIG3, LRP4, LRRC1, LTB4R, LY6D, LY6G6C, LYNX1, LYPD3, LYPD6B, LYVE1, MACF1, MAFB, MAL2, MALL, MAP3K6, MAPK13, MASTL, MBTD1, MCC, MDN1, MED14, METRNL, MFSD2A, MGME1, MGST1, MICAL2, MLANA, MMP2, MMP28, MPP7, MPZL2, MPZL3, MS4A4A, MSH5, MT1G, MT1X, MT2A, MUC15, MUCL1, MXRA5, MYC, MYH3, MYOF, NBEAL2, NDFIP2, NDRG1, NHSL1, NIPAL1, NIPAL2, NMU, NNMT, NOTCH3, NR1D1, OSMR, OVOL1, PADI1, PAK6, PALMD, PARD6G, PDCD4, PDK1, PDK4, PDLIM4, PDZD2, PELI1, PER1, PER2, PERP, PGM2, PGRMC2, PHLDA2, PIM1, PIP, PKP1, PKP3, PLAGL1, PLD1, PLIN1, PLIN2, PLP2, PLXDC2, PM20D1, PMEL, PNLIPRP3, POF1B, POSTN, POU2F3, POU3F1, PPL, PPP1R13L, PPP1R14C, PROM2, PROS1, PRR9, PRRG4, PRSS27, PSORS1C2, PTGES, PTGS1, PTK6, PTPN13, PTPN14, PTPN21, PTPN3, PTPRF, PTX3, PYCARD, QPCT, RAB11A, RAB25, RAB27B, RAB38, RAB7B, RAD23B, RAPGEFL1, RASSF1, RBM3, RDH12, RDH13, RELL1, RHCG, RHOV, RHPN2, RIPK4, RNASE7, RND3, RNF144B, RNF217, RORA, RREB1, S100A10, S100A11, S100A14, S100A16, S100A2, S100A7, S100A8, S100A9, S100P, SACK1B, SACK1C, SACK1G, SACK1H, SBSN, SCEL, SCGB1D2, SCGB2A2, SCNN1B, SDC1, SDC4, SDR16C5, SDR9C7, SEMA3F, SEPTIN10, SERPINA12, SERPINB5, SERPINB7, SFN, SH3BP2, SH3D19, SH3RF2, SIK1, SLC12A2, SLC15A1, SLC16A10, SLC19A2, SLC19A3, SLC1A6, SLC25A43, SLC28A3, SLC38A2, SLC46A2, SLK, SLURP1, SMPDL3A, SNAI2, SNRK, SNRPA1, SOCS3, SORCS2, SOSTDC1, SOWAHC, SOX7, SPINK5, SPINK7, SPINT1, SPRR1A, SPRR1B, SPRR2A, SPRR2G, SPRR3, SPRY1, SPTBN2, SPTLC3, SRD5A1, STAP2, STEAP4, SULT2B1, SYNCRIP, SYTL1, TACC2, TACSTD2, TANC1, TAX1BP3, TCHH, TENT5B, TET3, TFAP2A, TFAP2B, TFAP2C, TFCP2L1, TGFBI, TGFBR3, TGM1, TGM3, THBD, THBS2, THRSP, TINCR, TLCD3A, TMEM134, TMEM154, TMEM254, TMEM40, TMEM43, TMEM45A, TMEM79, TMTC3, TNFRSF19, TNMD, TNS4, TOB1, TP53AIP1, TP63, TPRG1, TPSAB1, TPSB2, TRIM29, TRPM1, TSPO, TTC22, TTC39B, TUBA4A, TUBB6, TUFT1, TWIST1, TWIST2, TYRP1, UBR4, VAMP2, VAV3, VDR, VGLL3, VSIG4, WDFY2, WEE1, WFDC5, WIF1, WNT16, WNT3, WNT4, XG, YAP1, YBX3, YOD1, ZBTB16, ZFP36, ZFP36L2, ZNF185, ZNF273, ZNF57, ZNF750

Column: pone.0063949.pdf-0-GENE_SYMBOL
Genes (47): AADACL2, ADGRF4, ASPRV1, CALML5, CCL27, CDHR1, CLDN1, CST6, DCD, DCT, DMKN, DSC1, DSC3, DSG1, DSP, DST, EPPK1, EXPH5, FLG, FLG2, GATA3, IL37, KLK5, KRT1, KRT10, KRT14, KRT2, KRT77, KRTDAP, LCE1B, LCE2B, LGALS7, LY6D, MUCL1, PKP1, POF1B, POU2F3, PTX3, SBSN, SCEL, SCGB1D2, SCGB2A2, SFN, TMEM45A, TYRP1, WFDC5, ZNF750

Column: pone.0063949.pdf-1-GENE_SYMBOL
Genes (49): AHNAK2, ANXA8, ATP6V1C2, BNIPL, C5orf46, CDSN, CLCA2, CRCT1, DAPL1, DEGS1, ESRP1, F2RL1, FOXN1, GAN, GRHL1, IFFO2, IL20RB, KLF5, KPLCE, KRT15, KRT17, KRT23, KRT5, KRT80, KRTAP2-2, LGALSL, LYNX1, LYPD3, PERP, SACK1B, SACK1C, SDC1, SDR16C5, SERPINA12, SERPINB5, SERPINB7, SH3RF2, SIK1, SLURP1, SPTBN2, TCHH, TFAP2A, TFAP2C, TNFRSF19, TNMD, TP63, TRIM29, TUFT1, XG

Column: pone.0063949.s011.xlsx-Top_300-Gene_symbol
Caption: A similar trend was observed for the top 300 genes (see Figure S1 and **Table S6**)  Top 300 skin-associated genes (SAGs) ranked by fold change of expression compared to the mean of the remaining 104 adult human tissue and cell types in the BIGE. Classes: k/k, known skin-associated gene; k/n, known gene not previously associated with skin; n/n, uncharacterized (novel) gene. Functional classification as reported in the literature or, by inference, from bioinformatics analysis, marked with an asterisk.(XLSX)  Click here for additional data file
Genes (288): AADACL2, ABCA12, ABHD12B, ADGRF4, ADH1B, ADIPOQ, ADRB2, AGTR1, AHNAK, AHNAK2, ALDH3B2, ALOXE3, ANKRD22, ANO1, ANXA8, APCDD1, AQP3, ARG1, ASPRV1, ATP6V1C2, BAG1, BLMH, BNC1, BNIPL, BPIFC, BTC, C19orf33, C1orf116, C5orf46, CA12, CALML3, CALML5, CAPNS2, CARD18, CASZ1, CCL27, CD109, CD163, CD44, CDHR1, CDSN, CEBPA, CERS3, CHMP4C, CHP2, CLCA2, CLDN1, CLIC3, CNFN, COL17A1, COL1A1, COL1A2, COL3A1, COL7A1, CRCT1, CRNN, CST6, CSTA, CTHRC1, CTNNBIP1, CTNND1, CTSK, CXADR, CXCL14, CYP26B1, CYSRT1, DAPL1, DCD, DCT, DEGS1, DENND2C, DEPP1, DGAT2, DKK1, DKK2, DMKN, DSC1, DSC3, DSG1, DSG3, DSP, DST, DUSP7, EEF2K, EGFR, EGLN3, EGR3, ELOVL4, ELOVL7, EMP1, EMP2, EPHX3, EPPK1, EREG, ETS2, EVPL, EXPH5, F13A1, F2R, F2RL1, FABP4, FCER1A, FGFR3, FLG, FLG2, FOXN1, FRMD6, FXYD3, FZD10, GALNT15, GAN, GATA3, GGT6, GJB3, GJB5, GPNMB, GPR87, GRHL1, GRHL3, HAL, HPGD, HS3ST6, IFFO2, IL18, IL1R2, IL20RA, IL20RB, IL37, IMPA2, INAVA, IRF6, IRX2, IRX3, JAG1, JUP, KLC3, KLF4, KLF5, KLK11, KLK5, KLK7, KLK8, KPLCE, KRT1, KRT10, KRT13, KRT14, KRT15, KRT17, KRT2, KRT23, KRT25, KRT27, KRT31, KRT4, KRT5, KRT6A, KRT6B, KRT71, KRT77, KRT78, KRT80, KRTAP2-4, KRTAP3-3, KRTAP4-7, KRTDAP, LAD1, LAMB4, LCE1B, LCE2B, LGALS7, LGALSL, LONRF1, LRIG3, LY6D, LY6G6C, LYNX1, LYPD3, LYPD6B, LYVE1, MACF1, MAL2, MAP3K6, METRNL, MLANA, MMP2, MPP7, MPZL3, MT1G, MT1X, MUC15, MUCL1, MYC, NIPAL1, NMU, NNMT, OVOL1, PARD6G, PDK4, PERP, PHLDA2, PIP, PKP1, PLIN2, PM20D1, PNLIPRP3, POF1B, POSTN, POU2F3, PPL, PPP1R13L, PPP1R14C, PROM2, PRR9, PSORS1C2, PTGS1, PTK6, PTPN13, PTX3, QPCT, RAB25, RAB38, RAPGEFL1, RDH13, RHCG, RNF144B, RORA, S100A2, S100A8, S100A9, SACK1B, SACK1C, SBSN, SCEL, SCGB1D2, SCGB2A2, SDC1, SDR16C5, SERPINA12, SERPINB5, SERPINB7, SFN, SH3RF2, SLC16A10, SLC19A3, SLURP1, SMPDL3A, SNAI2, SOWAHC, SPINK5, SPRR1A, SPRR3, SPTBN2, SRD5A1, SULT2B1, TACSTD2, TANC1, TCHH, TENT5B, TET3, TFAP2A, TFAP2C, TGM3, THBD, THRA, TINCR, TLCD3A, TMEM45A, TMEM79, TNFRSF19, TNMD, TNS4, TP63, TPRG1, TRIM29, TTC22, TUFT1, TWIST1, TYRP1, VAV3, WEE1, WFDC5, WNT16, WNT3, XG, YOD1, ZNF273, ZNF750

Column: pone.0063949.s010.xlsx-Sheet1-Gene_Symbol
Caption: were described by Ohyama et al. as expressed in hair follicle bulge cells (see **Table S5**)  Genes in the list of 678 SAGs previously identified as expressed in hair follicle by Ohyama M, et al. (2006) J Clin Invest 116: 249–260.(XLSX)  Click here for additional data file
Genes (130): ADORA2B, AHNAK2, ALDH3A2, ALDH3B2, ANXA2, ANXA8, AQP3, ATP10D, ATP7A, BCL11B, BICD2, BTAF1, C1orf116, CALML3, CAV2, CCND1, CD44, CDCP1, CDH1, CENPU, CLDN8, COL1A2, COL7A1, CST6, CTNND1, CTSK, CTSV, CXCL14, DCT, DEGS1, DKK2, DLG5, DSC1, DSC3, DSG1, DSP, DST, DUSP14, DUSP7, EFNA1, EFNA4, EGLN3, ENDOU, EPB41L4B, EPHB6, EXPH5, F2RL1, FABP5, FERMT1, FGFR3, FXYD3, FZD6, GJA1, GJB3, GNAI3, GPNMB, GPR87, GRHL2, ID4, INAVA, INHBB, ITPRID2, IVL, JAG1, KDM5B, KRT14, KRT15, KRT16, KRT34, KRT5, KRT6B, KRTAP1-1, KRTAP1-3, KRTAP2-4, KRTAP4-7, KRTAP9-9, LAD1, LAMA3, LGALS7, LGR4, LRRC1, MPZL2, MSH5, MXRA5, MYOF, PALMD, PDCD4, PERP, PKP1, PLIN2, PLP2, POSTN, POU2F3, PPL, PPP1R13L, PTPRF, RAB38, S100A14, S100A2, SDC1, SEMA3F, SEPTIN10, SERPINB5, SLC15A1, SNAI2, SOSTDC1, SPRR1A, SRD5A1, STAP2, SYNCRIP, TACC2, TACSTD2, TAX1BP3, TCHH, TFAP2A, TFAP2B, TFAP2C, THBS2, TLCD3A, TMEM45A, TNMD, TP53AIP1, TP63, TRIM29, TUFT1, UBR4, WIF1, YBX3, ZNF185, ZNF750

Column: pone.0063949.s009.xlsx-Sheet1-Full_list_51
Caption: the cornified cell envelope, intermediate filament-associated proteins and calcium binding proteins [12], [13] (see **Table S4**)  List of genes located on human chromosome 1q21, the epidermal differentiation complex (EDC) genes with subsets of EDC genes represented a) on the Affymetrix U133 plus 2.0 array and b) in the list of 678 SAGs.(XLSX)  Click here for additional data file
Genes (50): FLG, HRNR, IVL, KPLCE, LCE1A, LCE1B, LCE1C, LCE1D, LCE1E, LCE1F, LCE2A, LCE2B, LCE2C, LCE2D, LCE3A, LCE3B, LCE3C, LCE3D, LCE3E, LCE4A, LCE5A, PGLYRP3, PGLYRP4, S100A1, S100A10, S100A11, S100A12, S100A13, S100A14, S100A16, S100A2, S100A3, S100A4, S100A5, S100A6, S100A7, S100A8, S100A9, SPRR1A, SPRR1B, SPRR2A, SPRR2B, SPRR2D, SPRR2E, SPRR2F, SPRR2G, SPRR3, SPRR4, TCHH, TCHHL1

Column: pone.0063949.s009.xlsx-Sheet1-Gene_Symbol
Genes (31): FLG, IVL, KPLCE, LCE1B, LCE1E, LCE2B, LCE3D, PGLYRP3, PGLYRP4, S100A1, S100A10, S100A11, S100A12, S100A13, S100A14, S100A16, S100A2, S100A3, S100A4, S100A5, S100A6, S100A7, S100A8, S100A9, SPRR1A, SPRR1B, SPRR2B, SPRR2G, SPRR3, SPRR4, TCHH

Column: pone.0063949.s009.xlsx-Sheet1-Other_9
Genes (8): FLG, HRNR, IVL, KPLCE, PGLYRP3, PGLYRP4, TCHH, TCHHL1

Column: pone.0063949.s013.xlsx-Sheet1-Current_Gene_Symbol
Caption: We therefore undertook a more detailed expression analysis of eight of these genes (see **Table S8**)  Detailed description of the eight selected novel SAGs featured.(XLSX)  Click here for additional data file
Genes (11): ADGRF4, ALDOB, C5orf46, CDHR1, DCD, GPR87, KRT1, MUCL1, SERPINB7, TMEM45A, WFDC5
